Paper: PMC7432594 (part 4 of 4)
Source: Rummagene, which extracts columns of genes from supplementary tables. Genes are given as human symbols even where the study used another organism, and not in the table's order.

Column: JCSM-11-947-s009.xlsx-Table_S5-Unnamed_12
Genes (355): A1BG, ACACB, ACHE, ACSF2, ACVRL1, ADAM28, ADAM33, ADAMTS1, ADAMTS10, ADAMTS2, ADAMTS8, ADAMTS9, ADAMTSL4, ADAMTSL5, ADGRB2, ADGRD1, ADM5, AEBP1, AGER, AKR1C1, ALKAL2, AMY2B, ANGPT1, ANGPTL1, ANGPTL4, ANKDD1A, AOC3, APBB1, B3GNT8, B3GNT9, B4GALNT1, BGLAP, BMAL1, BMP1, BMP4, BOC, C16orf89, C1QL1, C1QTNF1, C1QTNF12, C1QTNF4, C1S, C1orf159, C2orf92, C7, CABP1, CARTPT, CASQ1, CCDC3, CCDC80, CCK, CCL14, CCL23, CCN4, CCN5, CCNL1, CCNL2, CD200, CD40, CDH19, CDH23, CDHR1, CEACAM19, CEL, CES1, CES4A, CFD, CFH, CGB7, CHRD, CHRDL1, CLDN15, CLEC2B, CLEC3B, CLPS, CLU, CNTFR, CNTNAP3B, COL14A1, COL16A1, COL18A1, COL21A1, COL27A1, COL4A2, COL4A3, COL4A4, COL4A5, COL4A6, COL5A1, COL5A2, COL5A3, COL6A1, COL6A2, COL6A3, COL7A1, COL9A1, COLQ, CPA6, CPAMD8, CRISPLD2, CSAD, CSF1, CTRB1, CXCL17, CXCL2, CYP2E1, CYTL1, DCN, DDR2, DDX17, DEFB1, DIPK2B, DKK3, DLG4, DLL1, DMKN, DPT, DSE, DUOX1, ECM1, ECRG4, EDN3, EDNRB, EFEMP1, EFEMP2, EGFL7, EGFL8, EGFLAM, ELANE, ELN, EMILIN1, EMILIN3, EOGT, ERN2, F10, FAM20A, FBLN1, FBLN5, FGF10, FGF17, FGF7, FGFR1, FGFR2, FGFR4, FHL1, FHOD3, FLT4, FMO2, FN1, FST, FSTL3, FXYD1, GABBR1, GALNT15, GAS1, GAS6, GBGT1, GFPT2, GGA2, GLIS3, GNRH1, GPR162, GPX3, GRIA3, HAPLN2, HMCN2, HSPG2, HYAL1, ID1, IFI27L2, IGF1, IGF2, IGFBP4, IGFBP5, IGFBP6, IL11RA, IL17RE, IL18R1, IL33R, IL4R, INHA, INTS3, IRAK3, ITGB3, ITIH4, ITIH5, KCNIP3, KIFC2, L1CAM, LAMA2, LAMA3, LAMA4, LAMA5, LAMB1, LAMB2, LAMB3, LAT, LCAT, LCN10, LCN6, LDLRAD2, LEAP2, LGI4, LIME1, LOXL3, LRFN4, LRP4, LRRC32, LRRC4B, LTBP3, LTBP4, LY6G5B, LY6G6D, LYNX1, MAMDC2, MASP1, MATN2, MEGF6, MEIS1, METTL17, MFAP4, MFGE8, MGP, MLXIPL, MMP14, MMP17, MMP19, MMP2, MSRB3, MST1, MUC20, NBL1, NBPF26, NCAM1, NFASC, NID1, NID2, NPPA, NPTX2, NRG1, NRP2, NT5E, NTF3, NTF4, OGN, OLFML2A, OVCH2, P3H3, PAMR1, PAPLN, PCOLCE, PCOLCE2, PDE2A, PDGFRA, PDGFRB, PDZRN4, PEAR1, PENK, PGA3, PGA4, PGF, PIANP, PIGL, PILRB, PINLYP, PKDCC, PLAC9, PLGLB1, POMC, PON3, PRCD, PRELP, PROK1, PRSS1, PRSS2, PRSS50, PRSS53, PTGDS, PTGS2, PTN, QPRT, QSOX1, RAB9B, RARRES1, RARRES2, RBP4, RCN3, RDH5, REG1A, RGMA, RIC3, RSPO1, RSPO3, SAMD11, SBSPON, SCARF1, SCGB1A1, SCGB3A1, SELENOM, SEMA3B, SEMA6C, SEMA6D, SEMG1, SERPINA5, SERPINF1, SERPINF2, SERPING1, SFRP5, SGCA, SHE, SLC2A5, SLIT2, SLIT3, SMOC1, SNED1, SPARCL1, SPON1, SRPX, SRPX2, ST3GAL1, ST6GALNAC2, STOX2, TENT5B, TF, TFPI, TGFB3, TGFBR3, THBS3, TIMP2, TIMP3, TIMP4, TINAGL1, TNFRSF25, TNFRSF6B, TNXB, TPSAB1, TPSB2, TRABD2B, TRNP1, TSLP, UCN2, VEGFA, VIPR2, VIT, VSTM4, VWCE, WDR90, WFDC1, WFDC2, WHRN, WIF1, WNT2, WNT6, WSB1, WSCD2

Column: JCSM-11-947-s009.xlsx-Table_S6-Unnamed_1
Genes (168): ACVR1, ADAM12, ADAM8, ADAMDEC1, ADAMTS12, ADAMTS2, AGRN, ANGPT2, APOC1, APOC2, APOE, APOL1, ASPN, B2M, BGN, BTN3A2, C11orf24, C1QB, C1QC, C2, CALU, CCL18, CCL20, CCL3, CCL5, CCN4, CD276, CD7, CDC45, CDH11, CDKN2A, CHN1, CHPF, COL10A1, COL11A1, COL12A1, COL1A1, COL1A2, COL3A1, COL4A1, COL4A2, COL5A1, COL5A2, COL6A3, COL8A1, CPXM1, CST1, CTHRC1, CTSC, CTSL, CTSV, CTSZ, CXCL10, CXCL13, CXCL8, CXCL9, DSG2, EMILIN2, EPCAM, EPHB2, ESM1, F2R, FABP6, FAP, FAT1, FCGR3A, FKBP10, FN1, FNDC1, FSTL1, FUCA2, GALNT6, GGH, GLA, GLIPR1, GNLY, GOLM1, GREM1, GZMB, HLA-A, HLA-C, HTRA3, ICAM1, IFI30, IGFBP3, IGFBP7, IL4I1, INHBA, IPO9, ISLR, ITGB1, LAMA3, LAMB3, LAMC1, LAMC2, LAMP3, LGALS3BP, LOX, LOXL1, LOXL2, LRFN4, LSR, LUM, LY6E, LY96, MAD1L1, MDK, MELTF, MEST, MET, MFAP2, MINPP1, MMP1, MMP11, MMP12, MMP3, MMP7, MMP9, MXRA5, NFE2L3, NICOL1, NID2, NPNT, NRP1, NT5E, NUP155, OLFML2A, OLFML2B, P3H4, PDIA4, PLA2G7, PLAU, PLAUR, PLBD2, PLOD1, PLOD3, PMEPA1, POFUT1, PPT1, PVR, PXDN, RCN1, RCN3, SEMA3C, SERPINA1, SERPINE1, SERPINH1, SEZ6L2, SFRP4, SLC39A4, SLC52A2, SPARC, SPP1, STC1, SULF1, TAPBP, TGFBI, THBS2, THY1, TNFAIP6, TNFRSF12A, TNFRSF6B, TREM1, TREM2, TXNDC12, VCAN, VOPP1, WNT2

Column: JCSM-11-947-s009.xlsx-Table_S6-Unnamed_7
Genes (87): ADAM12, AGRN, APOC1, APOC2, BGN, C2, CCL18, CCL20, CCL3, CDC45, CDH11, CDKN2A, CHPF, COL10A1, COL11A1, CPXM1, CST1, CTHRC1, CTSC, CTSV, CXCL10, CXCL13, CXCL8, CXCL9, DSG2, EPCAM, EPHB2, ESM1, F2R, FABP6, FCGR3A, FUCA2, GALNT6, GGH, GLA, GOLM1, GZMB, HLA-A, IFI30, IL4I1, INHBA, LAMA3, LAMB3, LAMC2, LAMP3, LGALS3BP, LSR, LUM, LY6E, MDK, MELTF, MEST, MET, MFAP2, MMP1, MMP11, MMP12, MMP3, MMP7, MMP9, MXRA5, NFE2L3, NUP155, PDIA4, PLA2G7, PLAU, PLAUR, PLOD3, PMEPA1, POFUT1, PVR, RCN1, SERPINA1, SEZ6L2, SFRP4, SLC39A4, SLC52A2, SPARC, SPP1, TGFBI, TNFRSF12A, TNFRSF6B, TREM1, TREM2, TXNDC12, VOPP1, WNT2

Column: JCSM-11-947-s009.xlsx-Table_S6-Unnamed_15
Genes (287): ACAN, ACP5, ADAM10, ADAM12, ADGRE5, ADGRG1, AGR2, AGR3, AGRN, AGT, ALG1, ANOS1, AOAH, AOC1, APOC1, APOC2, AXIN2, B3GNT3, B3GNT8, B4GALNT3, BACE2, BGN, BMP4, BMP7, C1GALT1, C2, C4BPA, C4BPB, CA9, CALR, CCL15, CCL18, CCL20, CCL24, CCL3, CCL4, CCL4L2, CD164, CD2, CD3D, CD5, CD55, CD68, CDC45, CDCP1, CDH1, CDH11, CDH17, CDKN2A, CEACAM5, CEMIP, CFB, CGREF1, CHEK2, CHI3L1, CHPF, CHRNA5, CIAO2A, CKLF, CKMT1A, CKMT1B, CLDN7, CMPK1, CNPY2, COL10A1, COL11A1, COMP, CPXM1, CPZ, CST1, CST2, CTHRC1, CTSC, CTSE, CTSH, CTSS, CTSV, CXADR, CXCL1, CXCL10, CXCL13, CXCL14, CXCL3, CXCL5, CXCL8, CXCL9, CYP2J2, CYP2S1, DDR1, DIO2, DMBT1, DNAJB11, DSG2, EDEM2, EFNA1, EFNA2, EFNA4, EGFL6, EHF, EIF2AK1, EMC10, EPCAM, EPHB2, EPHB4, EPS8L1, ERBB3, ERLIN1, ERN2, ERO1A, ESM1, F12, F2R, FABP6, FCGR3A, FUCA1, FUCA2, FXYD3, GALNT6, GGH, GGT1, GLA, GLB1, GLCE, GOLM1, GPD2, GTPBP10, GZMA, GZMB, HLA-A, HLA-DQA1, HPSE, HSPA5, HTATIP2, IFI30, IGSF9, IHH, IL17RE, IL1RN, IL20RA, IL23A, IL2RB, IL4I1, IL7, ILDR1, INHBA, ITGBL1, KAZALD1, KCNN4, KLK10, KLK6, KLK8, LAMA3, LAMB3, LAMC2, LAMP3, LCN2, LDLR, LGALS3BP, LIF, LIPG, LIPH, LMAN2, LRP11, LSR, LUM, LY6E, LYPD6B, LYZ, MAGT1, MANEAL, MANSC1, MDK, MELTF, MEST, MET, MFAP2, MGAT4B, MGST2, MICOS10-NBL1, MMP1, MMP10, MMP11, MMP12, MMP3, MMP7, MMP9, MRPS28, MSLN, MUC13, MUC20, MUC3A, MXRA5, NFE2L3, NGEF, NME1, NME1-NME2, NMU, NT5C3A, NUDT19, NUP155, OLFM4, ORMDL2, P4HA1, PCDH1, PDIA3, PDIA4, PDZD8, PF4, PGAM5, PHB1, PI3, PIGT, PIK3AP1, PLA2G7, PLAU, PLAUR, PLBD1, PLOD3, PMEPA1, PNP, POFUT1, PPIB, PPP1CA, PRAP1, PROM1, PRRG2, PRSS22, PRSS8, PTK7, PTPRO, PVR, RBP4, RCN1, RNASET2, RPN2, SAA2, SDC1, SELENOF, SEMA5A, SERPINA1, SERPINE2, SEZ6L2, SFRP4, SFTA2, SHH, SIAE, SLC39A4, SLC52A2, SLPI, SPARC, SPINK4, SPINT1, SPINT2, SPP1, SPRING1, SRPX2, ST6GAL1, SUSD1, SYAP1, TAGLN2, TCN1, TFAM, TFF1, TFF2, TFF3, TGFBI, THOC3, TIMP1, TLCD3A, TMT1B, TNFRSF11A, TNFRSF11B, TNFRSF12A, TNFRSF6B, TNFSF11, TPD52, TRABD2A, TREM1, TREM2, TSPAN3, TXNDC12, UBAC2, UGT8, VOPP1, VWA2, WNT2, ZG16B

Column: JCSM-11-947-s009.xlsx-Table_S6-Unnamed_20
Genes (184): ACP5, ACP6, ADAM15, AKR1C1, ALDOA, ALG1, APOC2, APOE, ATP6AP1, B3GNT3, BSG, C1QA, C1QTNF5, C1orf198, C1orf54, CALR, CCDC80, CCL15, CCL18, CCL20, CD3D, CDC45, CDH13, CDKN2A, CGREF1, CKLF, CLDN15, CLDN7, CNPY2, COL15A1, COL1A1, COL1A2, COL4A1, COL4A2, COPS6, CPE, CPQ, CPVL, CRTAP, CTHRC1, CTSA, CTSC, CTSD, CTSH, CTSS, CUTA, CXCL10, CXCL9, DHRS7, DIPK2B, DNAJB11, DNASE2, EFNA4, EHMT2, EMCN, ESM1, F5, FAT1, FBLN1, FBLN7, FKBP9, FOLR2, FST, FUCA2, GABRD, GBA1, GGH, GLA, GLB1, GLMP, GM2A, GNS, GOLM1, GPNMB, GRN, GSN, HEXA, HEXB, HLA-A, HLA-C, HLA-DPA1, HLA-DQA1, HLA-DQB1, HSPG2, HTATIP2, ICAM2, IFI27L2, IFI30, IGSF8, IL3RA, INHBB, ITIH2, LAMA3, LAMA4, LAMC1, LCN2, LGALS3BP, LMAN2, LOXL2, LOXL4, LRP11, LRPAP1, LY96, LYPD1, LYZ, MAN2B1, MANEAL, MAZ, MDK, MGP, MMP11, MMP14, MMP9, MPZL1, MRPL21, MRPL24, MRPL55, MUC13, NAXE, NCSTN, NDUFS8, NENF, NMB, NME1, NME1-NME2, NOTCH3, NPC2, OLFM2, OLFML2A, OLFML2B, ORMDL2, P3H4, PARVB, PDGFB, PDGFRB, PDIA3, PECAM1, PHB1, PIGT, PIK3IP1, PLAU, PLOD1, PLOD3, PPIB, PPIC, PPT1, PRAP1, PRKCSH, RAMP2, RASSF3, RGCC, RNASET2, RPLP2, RPN2, SCPEP1, SECTM1, SEMA3F, SEMA3G, SERPINH1, SEZ6L2, SLC52A2, SPARC, SPARCL1, SPON2, SPP1, SRP14, STC1, TAGLN2, TEX264, TGFBI, THBS4, THOC3, THY1, TMEM38B, TNFRSF12A, TOR3A, TPP1, TREM2, TRIM28, TRNP1, TXNDC12, UGT1A10, UXS1, VWF

Column: JCSM-11-947-s009.xlsx-Table_S6-Unnamed_24
Genes (198): ABCG1, ABHD15, ACP5, ACP6, ADA2, ADAM28, ADAM8, ADGRE5, ADGRG1, AEBP1, ANGPT2, AOAH, APLP2, APOC2, ARHGAP45, ARSB, ASPN, B2M, B3GALNT1, B3GALT4, BST1, BTN3A1, BTN3A2, BTN3A3, C1QTNF3, CABLES1, CACNA2D4, CCL28, CCL3, CCL4, CCL5, CD2, CD300LF, CD4, CD48, CD6, CD7, CD79A, CD8A, CD99, CDKN2A, CFP, CHST11, CHSY1, CLEC11A, CP, CPA3, CPVL, CPXM1, CSF1R, CSF2RA, CSGALNACT1, CST7, CTSA, CTSO, CTSW, DHRS7, DLG4, DPEP2, DSE, DUOX1, ECM2, EDEM2, EMC10, EMILIN2, EPDR1, ERAP2, ERLIN1, FAS, FCGR3A, FCGRT, FCMR, FCN1, FHL1, FSTL3, GALNS, GALNT6, GBA1, GLIPR1, GNLY, GOLM1, GPX7, GZMA, GZMK, H6PD, HGF, HIPK1, HLA-A, HLA-C, HLA-DOA, HLA-DPA1, HLA-DQA1, HLA-DQB1, HS6ST1, ICAM2, IDS, IGFBP7, IL12RB1, IL17RA, IL1RAP, IL3RA, IL4R, IL7R, IRAK3, ITGA4, ITGA9, ITGAL, ITGB2, ITGB7, JAML, JCHAIN, LAT2, LIPA, LOXL3, LRCH3, LST1, LYZ, MAN2B1, MAN2B2, MANBA, MEGF6, MEI1, MEST, MFNG, MIER1, MMP2, MMRN1, MSRB3, MYG1, MZB1, NAAA, NCSTN, NID1, NKG7, NMB, NRXN2, NXPE3, OGN, OLFML2B, OMD, ORAI1, OSCAR, OSM, PAM, PDGFC, PECAM1, PIK3AP1, PILRA, PLAC9, PTGS2, PTPRCAP, PTPRE, QTMAN, RCN1, RDH5, RETN, RGCC, RNASE2, RNF220, RNLS, SEMA4A, SEMA4D, SERPINA1, SERPING1, SIRPB1, SLC2A5, SLTM, SMARCA2, SMG6, SPINT2, SPOCK2, SRGN, ST3GAL1, ST8SIA4, SULF2, SUMF1, TAPBP, TAPBPL, TCN2, TCTN1, TIE1, TIMP2, TINF2, TNFRSF14, TNFRSF1A, TNFRSF25, TNFSF12-TNFSF13, TPP1, TPSAB1, TPSB2, TREM1, TRIO, TXNDC15, USP11, VASH1, WDR81, XYLT1, ZNF438

Column: JCSM-11-947-s009.xlsx-Table_S6-Unnamed_28
Genes (94): ADAM12, ADAMDEC1, AK4, APOC2, B3GNT3, CA9, CCL20, CD79A, CDC45, CDCP1, CDH1, CDKN2A, CEACAM5, CHRNA5, CILP2, CKMT1A, CKMT1B, COL10A1, COL11A1, COL1A1, COL3A1, CP, CPXM1, CST1, CTHRC1, CTSV, CXADR, CXCL10, CXCL13, CXCL14, CXCL9, DDR1, DIO2, DSG2, EFNA4, EHF, EPCAM, EPHB2, ERO1A, F12, FABP6, FDCSP, FNDC1, GALNT6, GGH, GOLM1, GREM1, IGFBP3, IGFL2, IGSF9, IL4I1, ILDR1, LAMB3, LAMC2, LSR, LYPD1, MDK, MET, MICOS10-NBL1, MMP1, MMP11, MMP12, MMP7, MMP9, MRPL24, MSMB, MTX2, MUC20, MXRA5, MZB1, NAXE, NGEF, NME1, NME1-NME2, NMU, P3H4, PDIA4, PFKP, PLAU, POSTN, PTPRF, SDC1, SEMA4B, SEZ6L2, SLC39A4, SPINT1, SPINT2, SPP1, SULF1, THOC3, THY1, TPD52, UGT8, WNT7B

Column: JCSM-11-947-s009.xlsx-Table_S6-Unnamed_33
Genes (33): AGR2, AGR3, APOC1, ATP6AP1, CALR, CDH1, CLDN7, COL10A1, COMP, CST2, CXCL10, CXCL9, EIF2AK1, EPCAM, GOLM1, ILDR1, LSR, LYZ, MANEAL, MAZ, MICOS10-NBL1, MMP9, NME1, NME1-NME2, PCCB, PDIA3, PDIA4, PRSS8, RPN2, SEZ6L2, SPINT2, TFF3, TPD52

Column: JCSM-11-947-s009.xlsx-Table_S6-Unnamed_38
Genes (166): ACP5, ADAM12, ADAM8, ADAMDEC1, ADGRB2, AGR2, AGR3, ALG1, ANOS1, APOC1, APOC2, ASPN, ATP6AP1, B3GALNT1, B4GALNT3, BGN, BPIFB1, C4A, C4B, CALR, CCL11, CCL3L3, CCL4L2, CCL5, CCN4, CD2, CD3D, CD48, CD86, CDC45, CDCP1, CDH1, CDH11, CDKN2A, CEACAM5, CFB, CHPF, CILP2, CKMT1A, CKMT1B, CLDN7, COL10A1, COL11A1, COL1A1, COL1A2, COL3A1, COL5A1, COL5A2, COL8A1, COMP, CST1, CST2, CST6, CTHRC1, CTSD, CXCL10, CXCL13, CXCL9, DIO2, DNASE2, EFNA4, EIF2AK1, EPCAM, ERBB3, ESM1, F12, F2R, FAP, FCGR3A, FN1, FNDC1, FXYD3, GABRD, GALNT6, GBA1, GGH, GOLM1, GREM1, GRP, GZMA, GZMK, HLA-DQA1, HLA-DQB2, IFI30, IGFL2, IGSF9, IL1RN, IL4I1, ILDR1, INHBA, ITGAL, ITGB2, LAMP3, LIPH, LMAN2, LOXL1, LSR, LST1, LUM, LY86, LYPD6B, LYZ, MANEAL, MATN3, MAZ, MDK, MFAP2, MICOS10-NBL1, MMP1, MMP11, MMP9, MRPL24, MSMB, MUC1, MUC5B, MXRA5, MZB1, NAXE, NME1, NME1-NME2, NPNT, NTM, P3H4, P4HA3, PCCB, PDIA3, PDIA4, PGAM5, PLAU, PLAUR, POSTN, PPP1CA, PPT1, PRSS8, PTK7, RNASET2, RPN2, SDC1, SERPINA1, SEZ6L2, SLC39A4, SLC52A2, SPARC, SPINT1, SPINT2, SPP1, SULF1, SYAP1, TFF1, TFF3, THOC3, THSD4, THY1, TIMP1, TNFAIP6, TNFRSF12A, TNFRSF18, TOR3A, TPD52, TREM2, VCAN, VOPP1, VWA2, WNT2, WNT7B, ZG16B

Column: JCSM-11-947-s009.xlsx-Table_S6-Unnamed_42
Genes (69): ADAM10, AGA, AGR2, AGR3, APLP2, APOC1, APOE, ATP6AP1, C2, CALR, CCL18, CDH1, CGREF1, CHIT1, CLDN7, COL10A1, COL9A2, COMP, CRISP3, CST2, CXCL10, CXCL14, CXCL9, CYP2J2, DHRS7, DSG2, EIF2AK1, ENTPD5, EPCAM, ERP29, F5, FUCA1, GGT1, GOLM1, HSPA5, ILDR1, LRP11, LSR, LYZ, MANEAL, MAZ, MGST2, MICOS10-NBL1, MMP10, MMP7, MMP9, NAAA, NME1, NME1-NME2, PCCB, PDIA3, PDIA4, PLA1A, PLA2G2A, PLA2G7, PMEPA1, PPIB, PRSS8, RDH11, RPN2, SEZ6L2, SPINT2, SPOCK1, SPON2, TFF3, THBS4, TMEM87A, TPD52, VSTM2L

Column: JCSM-11-947-s009.xlsx-Table_S7-Unnamed_1
Genes (367): A2M, ABHD14A, ABI3BP, ACVRL1, ACYP1, ADAM22, ADAMTS14, ADAMTS9, ADAMTSL1, ADAMTSL2, ADAMTSL4, ADI1, ADPRS, AGK, AHCYL2, ALDH9A1, ALKBH1, ALKBH5, ANG, ANK1, ANO7, AOC3, APBB1, APCS, APOD, APOL3, ARHGAP6, ATMIN, ATP5PB, B3GALT6, B3GLCT, BLVRB, BOC, BPI, BTN2A2, C19orf47, C1QTNF12, C1QTNF7, C1R, CA11, CACNA2D1, CAMK2D, CBLN3, CCDC3, CCDC88B, CCK, CCL13, CCL17, CCL2, CCL21, CCN1, CCN2, CD1E, CD200, CD22, CD300A, CD40, CD59, CDC23, CDH5, CDON, CEP89, CES1, CFDP1, CFH, CGB5, CGB8, CHGB, CHI3L2, CHRDL2, CHST10, CHST4, CHSY3, CHTF8, CILP, CLCF1, CLDND1, CLEC16A, CLEC2B, CLEC3B, CLN5, CNOT9, COL14A1, COL8A2, COLEC11, COQ6, CPM, CPXM2, CRELD1, CRISPLD2, CRP, CRTAC1, CSF1, CST3, CST4, CTSF, CX3CL1, CYB5D2, CYP2C9, DAZAP2, DBNL, DCN, DDR2, DDX28, DEAF1, DHRS9, DHX29, DHX30, DHX8, DIXDC1, DKK2, DNAJC25-GNG10, DNASE1L1, DPP7, EBI3, ECHDC1, EDN1, EFEMP1, EFEMP2, EGFL7, EGFLAM, EHMT1, EPHA3, EPHA4, EPS15, EPYC, ERV3-1, F10, F2RL3, FAM131A, FAM171B, FAM177A1, FAM180A, FAM20A, FAM20C, FAM78A, FBLN2, FGA, FGB, FGF19, FGF7, FGL2, FIBIN, FKBP2, FLT4, FMOD, FPGS, FRZB, GAL3ST1, GALNT12, GAS6, GATD1, GBGT1, GC, GFOD2, GHDC, GLB1L, GLUD1, GNPTG, GPC6, GUSB, GZMM, HACL2, HARS2, HCCS, HEATR5A, HMCN1, HMGCL, HYAL1, HYAL2, ID1, IER3IP1, IFNGR1, IGFBP4, IGFBP5, IGFBP6, IL18R1, IL1R1, IL1R2, IL34, IL6ST, INPP5A, IPO11, ISLR2, ISM1, ITGB3, ITIH3, ITIH5, JMJD8, KANSL2, KCP, KDM1A, KDM3B, KLK7, L1CAM, L3MBTL2, LACTB, LAMA2, LAMB2, LAT, LDLRAD2, LILRA2, LILRB3, LIME1, LPL, LRP1, LRRC17, LRRC32, LTBP3, LTBP4, LTBR, LTF, LY6H, LYNX1, M6PR, MALSU1, MATN2, MATR3, MDFIC, MDGA1, MESD, METRNL, METTL9, MFAP4, MFAP5, MGAT3, MICOS13, MICU1, MMRN2, MOXD1, MRPL22, MRPL27, MRPL34, MRPL52, MRPS14, MSH3, MSRB2, MTMR14, MUC5AC, MXRA7, NAA38, NBL1, NDNF, NGRN, NPTX1, NRP2, NTF4, NUCB1, NUP214, NXPH3, ODAM, OLFML1, OLFML3, OS9, OXCT1, PAMR1, PCDH12, PCOLCE2, PCSK2, PCYOX1L, PDGFRA, PET117, PGAP3, PINLYP, PLA2G15, PLA2G5, PLA2R1, PLXNB2, PNOC, PPY, PRCP, PRELP, PRF1, PRG4, PRKAG1, PROS1, PRSS36, PSAP, PTGDS, PTGIR, PTGS1, PTN, PTPRB, PTTG1IP, QSOX1, RAB36, RASA2, RCOR1, RDH13, RELT, RETSAT, RHOQ, RMDN1, RNASE4, RNASEH1, RNF146, RNF34, RSPRY1, SAMD11, SAP30, SAR1A, SCG2, SCGB2A1, SCT, SDF2, SDF4, SDHAF4, SDHB, SDHD, SELENOP, SEMA3A, SEMA4C, SERPINF1, SFRP1, SFXN5, SGCA, SH3RF3, SHKBP1, SIGLEC7, SLC10A3, SLC8A1, SLC9A6, SLIT2, SLIT3, SMIM7, SMOC2, SNTB2, SNX14, SPON1, SSC5D, ST3GAL4, ST6GALNAC5, STARD7, STOML2, SUMF2, SWSAP1, TAFA5, TCTN3, TDP2, TEK, TFPI, TIMMDC1, TIMP3, TM2D2, TM2D3, TMED1, TMED4, TMEM168, TMEM205, TMEM59, TMX2, TNFSF12, TNXB, TOR1A, TSC22D4, TSPAN31, UCN3, UPK3B, VEGFB, VMA12, VNN2, VPS37B, VSTM4, WFDC1, WNT5B, ZFYVE21, ZNF207

Column: JCSM-11-947-s009.xlsx-Table_S7-Unnamed_2
Genes (13): ABHD10, ACP2, ANGEL1, BMP8B, CSF3, DNAJC3, EDEM3, FURIN, GCSH, MIA3, NPW, PLTP, TMEM67

Column: JCSM-11-947-s009.xlsx-Table_S7-Unnamed_3
Genes (10): CCDC134, CES3, CHST5, GLTPD2, IDE, RAPGEF5, REPIN1, TNFSF15, TPST2, UBAP2

Column: JCSM-11-947-s009.xlsx-Table_S7-Unnamed_4
Genes (15): A1BG, B3GNT4, CCNL2, CDSN, CEACAM19, COL27A1, FOLR3, GAST, IL12RB2, KIFC2, LAMA1, PILRB, PLAC1, VEGFA, WDR90

Column: JCSM-11-947-s009.xlsx-Table_S7-Unnamed_5
Genes (11): AMY1C, BPIFA1, EPHX3, FCRLA, FGL1, GLB1L2, PAEP, PCSK1N, PON3, RTN4RL2, WNT3

Column: JCSM-11-947-s009.xlsx-Table_S7-Unnamed_6
Genes (15): A2ML1, B3GALNT2, C17orf75, DEFB1, DMRTA2, FXR1, IGFL1, IGSF11, KLK13, NTS, PGLYRP3, PGLYRP4, RGMA, SBSN, SLCO1A2

Column: JCSM-11-947-s009.xlsx-Table_S7-Unnamed_7
Genes (7): AFP, APOA2, B9D1, NECAB3, SERPINI1, TOMM7, UQCC6

Column: JCSM-11-947-s009.xlsx-Table_S7-Unnamed_9
Genes (8): LCN15, PPBP, PRSS33, PTPRD, RIDA, SMOC1, UGT2B7, WNT11

Column: JCSM-11-947-s009.xlsx-Table_S7-Unnamed_10
Genes (103): ACACB, ACSF2, ACYP2, AGTPBP1, AKAP10, AMY2B, ANKDD1A, ARB2A, ARMC5, ATAT1, AZU1, B4GALT6, BMAL1, C1QTNF4, C1RL, C22orf15, C5, CARNS1, CATSPERG, CCDC149, CCNL1, CD160, CHST13, CLU, COLQ, CORT, CTSG, CUBN, CYTL1, DDX17, DHRSX, DNASE1, ELANE, EMID1, EOGT, FAM107B, FCRL1, FGFBP2, FGFR1, FMO5, FOCAD, GCNT7, GHRL, HYAL3, IDNK, IGFLR1, IL11RA, IL6R, INSL3, INTS3, ITIH4, KANTR, KRABD2, LPO, MASP2, MAU2, MBD6, MCF2L, MGAT4A, MMP25, MPIG6B, MPO, MSRA, MST1, N4BP2L2, NLGN3, NOG, NOMO3, NTN1, NTNG2, OMG, PARP15, PATL2, PLGLB1, POGLUT1, PRR4, PRRT4, PRSS57, PRTN3, PTX3, RAB9B, RGL4, RNASE3, SARAF, SARM1, SATB1, SCARF1, SEMA6A, SERPINF2, SLC4A5, SLC51A, SNED1, SPATA20, SPINK2, TLR1, TM7SF3, TOGARAM1, TSHR, VSTM1, VWCE, XCL2, ZNF433, ZNF570

Column: JCSM-11-947-s009.xlsx-Table_S7-Unnamed_11
Genes (11): ARSG, CLPSL1, CLPSL2, F7, IBSP, METRN, PRRT3, RAB26, RET, SERPINA3, STMND1

Column: JCSM-11-947-s009.xlsx-Table_S7-Unnamed_12
Genes (13): APOF, BPIFB2, BTD, DNASE2B, GABRG3, KLK15, KLK3, LUZP2, NPY, PLA2G12A, SFTPA2, SIL1, SLIT1

Column: JCSM-11-947-s009.xlsx-Table_S9-Unnamed_1
Genes (35): AMY1B, ANGEL1, CELA2B, CLPSL1, CLPSL2, COCH, CTRC, DNASE1, DPEP1, ELAPOR1, EPO, ERP27, FGL1, FKBP11, GPHA2, GSG1, KIRREL2, LHB, MATN4, NOMO3, NPHS1, PM20D1, PNLIPRP1, REG1B, REG3A, REG3G, SEL1L, SERPINI1, SERPINI2, SLC39A5, SPACA3, SPINK1, SYCN, UMOD, ZNF98

Column: JCSM-11-947-s009.xlsx-Table_S9-Unnamed_2
Genes (25): ALDH9A1, B3GNT6, COMP, EDN2, EPGN, ERO1A, FGFBP1, GFOD2, GPR15LG, GRHL3, IGFL1, IGLON5, KCNK7, LAMB4, MGST2, PGLYRP3, PGLYRP4, PRSS22, RAET1G, SBSN, SMOC2, ST3GAL4, TEX101, ZFYVE21, ZNF433

Column: JCSM-11-947-s009.xlsx-Table_S9-Unnamed_3
Genes (20): ANO7, B4GALNT3, CARNS1, CFC1, COL2A1, GC, GHRL, GKN1, IGFBP2, LYPD6B, MUC5AC, PDILT, PSAPL1, RGMB, RNLS, SCGB2A1, TFF2, TTR, VWA5B2, XYLT2

Column: JCSM-11-947-s009.xlsx-Table_S9-Unnamed_4
Genes (19): AMPD1, BPIFB1, CEACAM5, CYP2F1, FCGBP, HS3ST1, LCN2, LYZ, MANSC1, MUC7, MYL1, NUCB2, PIP, PRH2, SRL, STATH, TFF3, VWA2, ZG16B

Column: JCSM-11-947-s009.xlsx-Table_S9-Unnamed_5
Genes (16): ABCG1, B3GALNT1, EGFL6, EMID1, FRAS1, LDLR, MAU2, ODAM, PARVB, PPT2, SELENOO, SEMA3F, ST8SIA6, TG, TMEM44, WNT3A

Column: JCSM-11-947-s009.xlsx-Table_S9-Unnamed_6
Genes (85): ACP5, ADAM8, ADGRE5, ADGRG6, AGR3, AHCYL2, ANG, APOH, ARHGAP45, ASAH1, B3GNT7, BPI, BTN3A1, BTN3A3, C10orf95, C1QA, C1QTNF2, C1QTNF5, C2, C4BPA, C4BPB, CABLES1, CACNA2D4, CCDC149, CCDC88B, CD4, CD55, CDH11, COL8A1, CSF2RA, CSGALNACT1, CST3, CTSE, CTSO, CTSS, CTSW, CXCL5, DMBT1, ERN1, FAM107B, FAM78A, FCGRT, FCRL1, FGF18, FGFRL1, GALC, GGT1, GLS, GPC5, HLA-C, HLA-DPA1, HLA-DQB1, ICAM1, IL18BP, ITGA9, ITGB2, ITGBL1, KNDC1, LAT2, LEFTY2, LRP2, LST1, LY86, MGAT4A, MSLN, MSRA, MUC1, NAPSA, NRP1, NTN4, OVGP1, PLA2G10, PON2, PTPRE, SCGB3A2, SERPINA1, SGSH, SHH, SIGLEC7, SLC15A3, SNTB1, TREM1, UNC5C, VSTM2L, VTN

Column: JCSM-11-947-s009.xlsx-Table_S9-Unnamed_7
Genes (45): ADGRA3, AFM, ANGPTL6, APOA4, APOA5, APOF, BGN, C8A, C9, CD5L, CES3, CFHR3, CHST4, CNDP1, COLEC10, CRP, CYP2A6, CYP2A7, CYP2B6, CYP2C19, DBH, F9, FGB, GCGR, GDF2, GGT5, HAPLN4, HGFAC, HPX, IGSF9, IL1RAP, INS-IGF2, JCHAIN, LCN12, LPA, LY6E, MBL2, MFAP3L, MPPED1, OIT3, OXT, PLGLB2, PROZ, PZP, SLC3A1

Column: JCSM-11-947-s009.xlsx-Table_S9-Unnamed_8
Genes (7): CLCA1, CPE, GCG, GUCA2A, MBNL1, SCG2, TMIGD1

Column: JCSM-11-947-s009.xlsx-Table_S9-Unnamed_9
Genes (14): CBLN3, CNTN2, KLHL22, KLKB1, LAG3, MLXIP, NLGN3, NME3, NXPE3, PLA2G2C, RET, SEMA3E, SPATA20, TPST1

Column: JCSM-11-947-s009.xlsx-Table_S9-Unnamed_10
Genes (179): ADAMTS14, ADAMTS3, ADGRV1, ADPRS, AFP, AGK, AIG1, AK4, ALDOA, AMH, ANK1, APOC1, APOE, APOM, ART3, ASAH2, ATP5PB, B4GALNT4, B9D1, BCAP29, BCAR1, BLVRB, C11orf24, C17orf58, C1QL4, CALU, CCL24, CCL26, CD3D, CD80, CDC45, CDCP1, CHPF, CHRNA5, CIAO2A, CKMT1A, CKMT1B, CMPK1, COL15A1, COPS6, CPZ, CR1L, CT55, CUTA, CXCL11, DDR1, DDT, DEF8, DHH, DKKL1, DNAH14, DSG2, ENDOG, EPCAM, EPHB4, ERBB3, F12, FAM9B, FAT1, FCRLB, FGF5, FKBP14, FKBP9, FUCA2, GABRG3, GAL, GATD3, GCSH, GLB1L2, GOT2, GPX4, GTPBP10, GYPB, HCCS, HIBADH, HS2ST1, HSD17B7, HSP90B1, HSPA5, HTATIP2, IL23A, IL40, INHBE, KAZALD1, KDM1A, KMT5A, KREMEN2, LINGO1, LSR, MAG, MALSU1, MDK, METRN, MICOS13, MISO1, MRPL2, MRPL21, MRPL22, MRPL27, MRPL32, MRPL35, MRPL52, MRPL55, MRPS14, MRPS22, MRPS28, MTHFD2, MTX2, NAXE, NCBP2AS2, NDUFS8, NDUFV1, NECAB3, NGRN, NME1, NME1-NME2, NOTUM, NQO2, NUP155, NXPH4, OXCT1, P4HA1, P4HA2, PAEP, PCCB, PDE11A, PDHA1, PDIA4, PDIA5, PDIA6, PGAM5, PHB1, PLA2G12A, PLAC1, PLOD1, PNPLA4, POMGNT2, PPIC, PRADC1, PRDX4, PRSS16, PRSS21, PTHLH, REN, RIDA, RNASEH1, RTBDN, SAXO2, SCG3, SDF2L1, SDHAF4, SDHB, SEMA3A, SEMA4B, SERPINH1, SLC39A4, SLCO1A2, SPINK4, SSC4D, STC2, STOML2, TAC3, TBL2, TFAM, THOC3, TMED7-TICAM2, TMEM116, TMEM38B, TMUB1, TNFRSF12A, TSKU, TXNRD2, UBXN8, UGT8, UQCC6, USP14, VGF, VWDE, WNT3

Column: JCSM-11-947-s009.xlsx-Table_S9-Unnamed_11
Genes (37): ACVR1C, ADAMTS5, ANGPT4, ANGPTL8, BRINP1, C2CD2, CCL28, CHI3L1, CHST7, CXCL1, EGFR, EMILIN2, FAM171A1, FDCSP, INHBB, KLK5, KLK6, LAMC1, LEP, LGR4, LY6K, MEST, MUCL1, NMB, OAF, OLFM4, OPRPN, PDGFD, PLA2R1, PLTP, PLXNA4, PRSS12, SCGB1D2, SCGB2A2, SCN3B, TCN2, TFPI2

Column: JCSM-11-947-s009.xlsx-Table_S9-Unnamed_12
Genes (34): A1BG, ADAM28, ADGRB2, B3GNT9, CCN4, CD40, CGB7, COL18A1, COL5A1, COL5A2, COL9A1, CPA6, ERN2, FGF17, GGA2, GLIS3, GRIA3, IFI27L2, IL17RE, INHA, LIME1, LOXL3, LRFN4, LY6G6D, MMP14, PGF, PROK1, RCN3, SEMG1, SLC2A5, ST3GAL1, STOX2, UCN2, WDR90
